Paper: PMC6893814
Gene lists read by software from the paper's tables and supplementary files (Rummagene). Names were converted to human gene symbols, whatever the organism studied; row order is not kept.

Column: cancers-11-01627.nxml--Target_s
Caption: in masking the anti-tumor immune responses using in vivo pancreatic cancer models (summary in **Table 2**)  Summary of preclinical studies defining the role of MDSCs in pancreatic cancer and/or therapy efficacyKrasG12D, PD-L1–RAGESTAT3VEGFPAUFENO1CXCR2uPA
Genes (5): STAT3, VEGFA, CXCR2, ENO1, ZG16B
